Paper: PMC6778157 (part 2 of 3)
Gene lists read by software from the paper's tables and supplementary files (Rummagene). Names were converted to human gene symbols, whatever the organism studied; row order is not kept.

Column: 40169_2019_243_MOESM1_ESM.xlsx-Cancer-Gene
Caption: Reset Password, Main, Menu, Genomics, Clinical Genomics, Genes, and Genes and Disease interfaces. Example **1**  Additional file 1. Additional data reported in Figs. 3, 4, 5, 6
Genes (1784): ABCB1, ABCB5, ABCC1, ABCC11, ABCC2, ABCG2, ABHD17C, ABL1, ABRAXAS1, ABRAXAS2, ACP3, ACP4, ACSBG1, ACTC1, ACTR3B, ACVR1B, ADA, ADA2, ADAM12, ADAM17, ADGRE5, ADH1C, ADM5, ADRA1A, AFDN, AFG1L, AFP, AGO2, AHCY, AHNAK2, AHR, AIP, AJM1, AK5, AKAP13, AKIP1, AKR1C3, AKR7L, AKT1, AKT2, AKT3, ALB, ALDH1A1, ALDH2, ALK, ALKAL1, ALKAL2, ALKBH3, ALOX12, ALOX15B, ALOX5, ALPP, ALX3, AMACR, AMPH, ANKRD11, ANKRD30A, ANO1, ANO6, ANO7, ANPEP, ANXA1, ANXA2, ANXA5, AOC1, APAF1, APBB3, APC, APELA, APOD, APOE, APP, AR, AREG, ARFGEF3, ARHGAP45, ARHGEF6, ARID1A, ARID4B, ARL2BP, ARMH1, ARMH3, ARMH4, ASCL1, ASMT, ASPSCR1, ASS1, ASXL1, ATF1, ATF3, ATF5, ATM, ATOH1, ATOSA, ATP2C1, ATP5F1A, ATP5F1B, ATP5F1C, ATP5F1D, ATP5F1E, ATP5MC1, ATP5MC2, ATP5MC3, ATP5ME, ATP5MF, ATP5MG, ATP5MJ, ATP5MK, ATP5PB, ATP5PD, ATP5PF, ATP5PO, ATR, ATRX, AURKA, AURKAIP1, AVP, AVPR2, AXIN1, AXIN2, AXL, AZU1, B2M, B3GAT1, B4GALT5, BABAM2, BACE1, BAD, BAG1, BAG3, BAK1, BAP1, BARD1, BARX1, BAX, BCAR1, BCAR3, BCAS1, BCAS3, BCHE, BCL10, BCL2, BCL2L1, BCL6, BCR, BECN1, BEX2, BGLAP, BICDL1, BICDL2, BICRA, BICRAL, BIRC2, BIRC3, BIRC5, BIRC6, BIRC7, BLACAT1, BLCAP, BLMH, BLTP1, BLTP2, BMI1, BMP1, BMP6, BMPR1A, BNIP3, BPIFA1, BPIFB1, BPTF, BRAF, BRCA1, BRCA2, BRD7, BRINP1, BRIP1, BRMS1, BRMS1L, BRS3, BSG, BUB1, BUB1B, C1QTNF8, C2, CA9, CABCOCO1, CACNA1G, CADM1, CAGE1, CALB2, CALCA, CALCB, CALD1, CALHM5, CALHM6, CALR, CAMKMT, CAMTA1, CARMIL3, CARS2, CARTPT, CASP10, CASP3, CASP7, CASP8, CASP9, CASR, CAV1, CAVIN1, CAVIN3, CAVIN4, CBL, CBLL2, CCAR2, CCDC198, CCDC32, CCDC6, CCDC7, CCDC92B, CCDC9B, CCK, CCKAR, CCKBR, CCL15, CCL2, CCL7, CCL8, CCN1, CCN2, CCNA2, CCNB1, CCNB2, CCND1, CCND2, CCND3, CCNE1, CCNG1, CCNH, CCNQ, CD163, CD164, CD177, CD19, CD2, CD207, CD22, CD274, CD33, CD34, CD38, CD40LG, CD44, CD5, CD52, CD6, CD68, CD7, CD79A, CD82, CD86, CD99, CDA, CDC25A, CDC25B, CDC25C, CDC27, CDC42, CDH1, CDH13, CDH17, CDH2, CDH3, CDHR2, CDK1, CDK2, CDK2AP1, CDK4, CDK6, CDK7, CDKN1A, CDKN1B, CDKN1C, CDKN2A, CDKN2B, CDKN3, CDSN, CDX1, CDX2, CEACAM1, CEACAM3, CEACAM5, CEACAM6, CEACAM7, CEMIP2, CENPH, CEP128, CEP43, CEP70, CEP83, CEP85L, CFAP298, CFAP299, CFAP300, CFAP45, CFLAR, CGA, CGB3, CGB5, CHEK1, CHEK2, CHGA, CHKA, CHRNA3, CHRNA5, CHUK, CIAO2A, CIAO2B, CIAO3, CIBAR1, CIP2A, CISH, CKB, CLBA1, CLCA2, CLDN24, CLDN3, CLDN4, CLDN7, CLDND1, CLEC2A, CLEC3B, CLPTM1L, CLSTN2, CLTRN, CLU, CNDP2, CNEP1R1, CNN1, CNOT9, CNP, CNTN4, CNTNAP2, COA3, COA4, COL14A1, COL18A1, COL1A1, COL21A1, COL9A2, COLGALT1, COP1, COPS9, COQ8B, COTL1, CPEB3, CPLANE1, CPNE3, CPPED1, CPT1B, CR1, CR2, CRABP1, CRACR2A, CRACR2B, CREB1, CREB3L2, CREB3L4, CREBBP, CRIPTO, CRISP3, CRP, CRTC1, CRYBA4, CSAD, CSE1L, CSF1, CSF1R, CSF2, CSF3, CSF3R, CSGALNACT1, CSH1, CSH2, CSK, CSKMT, CSMD1, CSN2, CSNK2B, CSRP2, CSTF3, CT83, CTAG1B, CTBP2, CTCF, CTLA4, CTNNA1, CTNNA2, CTNNB1, CTNND1, CTSB, CTSD, CTSL, CTSS, CTTN, CXCL11, CXCL12, CXCL8, CXCR2, CXCR4, CYB5R3, CYBC1, CYCS, CYP17A1, CYP19A1, CYP1A1, CYP1B1, CYP24A1, CYP26A1, CYP2A6, CYP2E1, CYP4B1, CYP4F22, CYP51A1, CYREN, DAB2, DAB2IP, DAND5, DAPK1, DCC, DCK, DCTN5, DCXR, DDIT3, DDR1, DDR2, DDX53, DEFB130A, DEFB131A, DELE1, DEPDC1, DEPP1, DES, DEUP1, DGKH, DGLUCY, DHDH, DHFR, DHFR2, DICER1, DIO2, DIO3, DLC1, DLEC1, DLGAP2, DMAC2, DMBT1, DMRT1, DMTF1, DMTN, DNAAF4, DNAJB7, DNMT1, DNMT3A, DNMT3B, DNMT3L, DNTT, DOT1L, DPH1, DPP4, DPYD, DPYSL5, DSC2, DSC3, DUOX1, DUSP22, DUSP26, E2F1, E2F2, E2F3, E2F4, E2F5, EBAG9, ECM1, ECPAS, ECT2, EDA2R, EDNRA, EDNRB, EEF1A1, EEF1A2, EEF1AKMT2, EFEMP1, EFNA3, EGF, EGFR, EGR1, EHBP1, EIF1AX, EIF3H, EIF4A3, EIF4E, ELAC2, ELAPOR1, ELAVL3, ELAVL4, ELP1, EMB, EMC6, EML4, EMSY, ENG, ENO1, ENO2, ENPP7, ENTR1, EP300, EPB41L3, EPB41L4A, EPCAM, EPHA2, EPHB2, EPO, EPOR, EPX, ERBB2, ERBB3, ERBB4, ERBIN, ERCC1, ERCC2, ERCC6, EREG, ERF, ERFE, ERG, ERG28, ERVH48-1, ESR1, ESR2, ESRRA, ESS2, ETFA, ETFBKMT, ETFRF1, ETS1, ETV1, ETV4, ETV5, ETV6, EWSR1, EXO1, EXT1, EZH2, F2, F8, FAAP24, FADD, FAM114A1, FAM168A, FAM186B, FAM222B, FAM241A, FAM241B, FANCD2, FAS, FASLG, FASN, FAT2, FBH1, FBLN1, FBXW7, FDX2, FGF1, FGF10, FGF19, FGF2, FGF3, FGF4, FGF7, FGF8, FGFR1, FGFR2, FGFR3, FGFR4, FH, FHIT, FICD, FILIP1L, FKBP1C, FLCN, FLI1, FLT1, FLT3, FLT3LG, FLT4, FN1, FNDC11, FNDC8, FOLH1, FOLR1, FOS, FOSL1, FOXA1, FOXC1, FOXE1, FOXK1, FOXM1, FOXO1, FOXO4, FOXP2, FOXP3, FPGS, FSCN1, FSHR, FSTL1, FUS, FUT3, FUT4, FYB2, FZD10, G6PC1, GADD45A, GADD45G, GALNT12, GALNT17, GAN, GAPDH, GAST, GATA1, GATA2, GATA3, GATD1, GATD3, GATM, GCG, GDF15, GDNF, GDPGP1, GFAP, GFPT1, GGPS1, GGT1, GJA1, GKN1, GKN2, GLE1, GLI1, GLI2, GLI3, GLIPR1, GNA11, GNAQ, GNAS, GNB1L, GNRH1, GNRH2, GNRHR, GOLGA5, GON7, GP5, GP6, GPC3, GPER1, GPHN, GPN1, GPR65, GPR68, GPSM2, GPX1, GPX2, GPX3, GRAMD2A, GRAMD2B, GRB2, GRB7, GREB1, GREM1, GRIN2A, GRK2, GRK3, GRN, GRP, GRPR, GSDME, GSK3B, GSN, GSTM1, GSTM3, GSTP1, GSTT1, GTF2I, GUCA2B, GUCY1A1, GUCY1B1, GUCY2C, H1-0, H1-3, H2BC21, H3-3A, H3-3B, H3C2, HABP2, HASPIN, HBA1, HBEGF, HCAR1, HCAR3, HDAC1, HDAC4, HDAC9, HDGF, HDHD5, HEATR3, HEATR6, HELZ, HERC2, HFE, HGF, HIF1A, HIKESHI, HIP1, HLA-A, HLA-DQB1, HLA-DRB1, HLA-G, HLTF, HLX, HMGA2, HMMR, HNF1B, HNF4A, HNRNPA2B1, HNRNPH3, HNRNPU, HOXA10, HOXA11, HOXA13, HOXA9, HOXB13, HPD, HPF1, HPGD, HPN, HPR, HRAS, HSD17B1, HSF4, HSP90AA1, HSP90AB1, HSP90B1, HSPA5, HSPB1, HSPB8, HTATIP2, HYAL1, HYKK, IAPP, IARS1, IBSP, ICAM1, ID1, IDH1, IDH2, IER3IP1, IFI27, IFITM1, IFNA1, IFNA2, IFNG, IFT43, IGF1, IGF1R, IGF2, IGF2BP2, IGF2R, IGFBP1, IGFBP2, IGFBP3, IGFBP5, IGFBP7, IGSF9B, IKBKB, IKZF1, IL11, IL13RA2, IL1A, IL1B, IL1RN, IL2, IL24, IL2RA, IL3, IL32, IL3RA, IL4R, IL6, IL6R, IL7, ILK, ING1, INHA, INS, INSL3, INSM1, INTS7, IQANK1, IQCN, IRF1, IRF8, IRS1, ISL1, ISM1, ITGA6, ITGB1, ITGB3, ITGB3BP, ITPR3, JAK1, JAK2, JAK3, JAML, JCAD, JDP2, JHY, JPT1, JUN, JUP, KAT5, KAZALD1, KCNA3, KCNJ13, KCTD11, KDM5B, KDR, KHDC3L, KHDC4, KIDINS220, KIF15, KIF20B, KIR3DL1, KIT, KITLG, KLF10, KLF4, KLF5, KLF6, KLHDC1, KLK10, KLK15, KLK2, KLK3, KLK4, KLK5, KLK6, KLK8, KLLN, KMT2A, KNL1, KNOP1, KRAS, KRT10, KRT13, KRT14, KRT15, KRT18, KRT19, KRT20, KRT4, KRT5, KRT7, KRT8, KRT83, KRTAP22-2, KRTAP27-1, KYAT1, KYAT3, L3MBTL1, LARGE1, LARGE2, LASP1, LASP1NB, LDHA, LDHB, LEF1, LETMD1, LGALS1, LGALS3, LGALS3BP, LGALS4, LGALS7B, LGR5, LHFPL6, LIN28A, LIN28B, LIPT2, LMNTD1, LMOD1, LNPK, LOC102724197, LPAR3, LRIG2, LRMDA, LRP6, LRRC74B, LTA, LTK, LTO1, LYVE1, LYZ, LZTS1, MACO1, MAD1L1, MAGEA1, MAGEA3, MAGEA4, MAGED1, MAGED2, MAJIN, MAK, MAL, MALL, MAML2, MANEAL, MAP2, MAP2K1, MAP2K7, MAP3K6, MAP3K8, MAPK1, MAPK10, MAPK12, MAPK14, MAPK3, MAPK8, MAPK8IP1, MAPK8IP2, MAPK9, MARF1, MAU2, MB, MBNL3, MC1R, MCAM, MCC, MCEMP1, MCIDAS, MCL1, MCM2, MCUB, MDM2, MECOM, MED27, MEF2A, MEF2C, MEN1, MESD, MET, METTL26, METTL27, MFRP, MGMT, MIGA2, MINDY1, MINDY2, MINDY4, MINPP1, MITF, MKI67, MLANA, MLF1, MLH1, MLH3, MLLT10, MME, MMP1, MMP11, MMP13, MMP14, MMP17, MMP2, MMP26, MMP7, MMP8, MMP9, MNX1, MPL, MPO, MRC2, MRE11, MRM2, MRM3, MRNIP, MRPL12, MRPL58, MRPS30, MSH2, MSH3, MSH6, MSI1, MSLN, MSMB, MSMO1, MSMP, MSR1, MST1R, MSX1, MT-ATP6, MT-ATP8, MT-CO1, MT-CO2, MT-CO3, MT-CYB, MT-ND3, MT-ND4, MT-ND4L, MT-ND5, MT-ND6, MTA1, MTAP, MTERF2, MTHFR, MTOR, MTR, MTREX, MUC1, MUC12, MUC13, MUC15, MUC16, MUC17, MUC19, MUC2, MUC20, MUC21, MUC3A, MUC3B, MUC4, MUC5AC, MUC5B, MUC6, MUC7, MUCL1, MUCL3, MUTYH, MVP, MXI1, MXRA5, MYC, MYCL, MYCN, MYDGF, MYEF2, MYF5, MYF6, MYLK2, MYMK, MYO18B, MYOD1, MYOG, MYOM2, MYORG, NACA, NANOG, NANS, NAPSA, NAT1, NAT2, NAT9, NBN, NCAM1, NCAPH, NCOA1, NCOA3, NCOA4, NCOA6, NDC80, NDUFA12, NDUFA2, NDUFAF8, NDUFB11, NDUFS3, NEK8, NEMP1, NES, NET1, NF1, NF2, NFE2L2, NFIB, NFKB1, NFKBIA, NGB, NGF, NHERF1, NIPSNAP2, NKAPD1, NKX2-1, NKX2-8, NKX3-1, NLRP7, NMB, NMBR, NME1, NODAL, NOLC1, NOMO1, NOMO2, NOMO3, NOP53, NOS2, NOTCH1, NOTCH4, NPM1, NQO1, NQO2, NR3C1, NRAS, NRG1, NRP1, NRXN2, NSG2, NT5C1B, NTHL1, NTN1, NTRK1, NTRK3, NTS, NUMA1, NUMBL, NUP62, NUP98, NUTM1, OCIAD1, ODAPH, ODC1, ODR4, OGA, OGFOD3, OGG1, OLFM4, OLIG1, OLIG2, OPCML, OR51E2, OSCP1, OSMR, OTULINL, OTX2, P2RX7, PAEP, PAGE4, PAK1, PAK5, PALB2, PALLD, PAM, PARP1, PARPBP, PAWR, PAX3, PAX5, PAX7, PAX8, PAXX, PBK, PBOV1, PCCA, PCLO, PCM1, PCNA, PCSK9, PDCD1, PDCD4, PDE10A, PDE4DIP, PDE8B, PDGFB, PDGFD, PDGFRA, PDGFRB, PDGFRL, PDIA3, PDLIM7, PDPN, PDYN, PDZD2, PEAK3, PEG10, PELP1, PENK, PF4, PGF, PGGHG, PGR, PGRMC1, PHB1, PHETA1, PHETA2, PHF13, PHLPP1, PHLPP2, PIAS1, PICALM, PIK3CA, PIK3CB, PIK3CG, PIK3R1, PIK3R2, PIK3R5, PIM1, PIMREG, PIP, PIP4K2B, PKP3, PLA2G2A, PLAU, PLAUR, PLCE1, PLK1, PLPBP, PLXDC2, PMEL, PMS1, PMS2, PNLIP, PNMA8A, PNMA8B, PNMT, PNP, POLB, POLD1, POLE, POLH, POLK, POLR2E, POMC, POR, POU2AF3, POU3F3, POU4F1, POU4F2, POU5F1, POU5F1B, PPARD, PPARG, PPBP, PPDPFL, PPL, PPM1D, PPP1R12A, PPP1R2C, PPP2R1A, PPP2R1B, PPP3CA, PPP4R3A, PPP4R3B, PRAC1, PRAME, PRB2, PRB4, PRDM14, PRDM2, PRKACA, PRKAR1A, PRKCA, PRKCI, PRKN, PRL, PRLR, PROM1, PROS1, PRSS1, PRSS21, PRUNE2, PSAT1, PSCA, PSG2, PSMA1, PSMB11, PSPC1, PSPH, PTBP2, PTCH1, PTCRA, PTEN, PTF1A, PTGER2, PTGER4, PTGS1, PTGS2, PTH, PTH1R, PTHLH, PTK2, PTK6, PTN, PTPA, PTPN11, PTPN12, PTPRA, PTPRC, PTPRJ, PTPRN, PTPRS, PTTG1, PXN, PYCR3, RAB31, RAB5IF, RAD50, RAD51, RAD51C, RAD51D, RAD54B, RAD54L, RAF1, RALA, RALB, RALBP1, RAMAC, RARA, RARB, RARS1, RASSF1, RB1, RB1CC1, RBBP4, RBBP6, RBBP7, RBBP8, RBFOX3, RBL1, RBL2, RBM38, RBM5, RBP2, RCC1L, RCVRN, REC114, RECK, RELA, RELCH, REPS2, RET, RETN, RETREG1, RETREG2, RETREG3, REX1BD, RFLNA, RGCC, RHBDF2, RHCE, RHD, RHEX, RHNO1, RHO, RHOA, RHOBTB2, RHOC, RIOX2, RIPOR1, RIPOR3, RLN2, RMC1, RMP64, RNASEL, RNASET2, RNF14, RNF43, RNF6, RNGTT, ROBO1, RORC, ROS1, RPL26, RPS20, RPS6KB1, RRAS2, RRM1, RRP1B, RRP8, RSF1, RTL10, RTL3, RTL4, RTL5, RTL6, RTL9, RTRAF, RUBCNL, RUNX1, RUNX1T1, RUNX3, RXFP1, RXFP2, RXYLT1, S100A2, S100A4, S100A6, S100A7, S100A8, SAA1, SAG, SALL4, SAMTOR, SAR1B, SAXO2, SAXO5, SCG2, SCGB1A1, SCGB2A1, SCGB2A2, SCN10A, SCT, SCUBE3, SDC1, SDC4, SDHAF2, SDHB, SDHC, SDHD, SELE, SELENOH, SELENOP, SELENOT, SELENOV, SELENOW, SELP, SEMA4A, SERPINA3, SERPINB2, SERPINB3, SERPINB4, SERPINB5, SERPINB6, SERPINE1, SETBP1, SETD6, SFN, SFRP2, SFTPB, SFTPC, SGK1, SGK3, SH3BGRL3, SH3GL2, SHBG, SHC1, SHC4, SHH, SHISAL1, SHISAL2A, SHISAL2B, SHLD1, SHLD2, SHOX2, SIL1, SINHCAF, SKP2, SLC10A2, SLC12A2, SLC14A2, SLC25A19, SLC26A4, SLC29A1, SLC2A1, SLC2A5, SLC35A2, SLC35E2B, SLC35H1, SLC39A1, SLC43A1, SLC45A3, SLC49A3, SLC52A3, SLC5A5, SLC67A1, SLC7A5, SLIRP, SLITRK4, SMAD2, SMAD3, SMAD4, SMAD7, SMARCB1, SMIM29, SMIM31, SMKR1, SMUG1, SNAI1, SNAI2, SNCA, SNCG, SNORC, SOCS1, SOFU1, SOX2, SOX4, SOX5, SP1, SPAAR, SPACA9, SPART, SPDEF, SPEM2, SPI1, SPIB, SPIN1, SPINDOC, SPINK1, SPINK7, SPINT1, SPOP, SPOUT1, SPP1, SPRR3, SQOR, SRA1, SRARP, SRC, SRD5A1, SRD5A2, SRGAP1, SS18, SS18L1, SST, SSTR2, SSTR5, SSX1, SSX2B, SSX3, SSX4, SSX4B, ST14, ST18, ST7, STAT1, STAT3, STAT5A, STAT5B, STEAP2, STIM1, STK11, STK4, STMN1, STN1, STPG3, STPG4, STS, STUM, SUFU, SULT1A1, SULT1E1, SUMO1, SUSD2, SYK, SYNE1, SYP, SYT7, TAAR1, TACC1, TAGLN, TAPBP, TATDN1, TBC1D25, TBX22, TBXT, TCF4, TCF7, TCF7L2, TCHH, TCIM, TCOF1, TECR, TEDC1, TEDC2, TEK, TENM1, TENM3, TENM4, TENT2, TENT4B, TENT5A, TENT5B, TENT5D, TERB1, TERB2, TERT, TESMIN, TET2, TEX14, TEX47, TFAP2B, TFAP2C, TFAP2D, TFDP1, TFE3, TFF1, TFF3, TFRC, TG, TGFA, TGFB1, TGFB1I1, TGFB2, TGFBR1, TGFBR2, THBD, THBS1, THBS4, THPO, THRA, THRB, TIA1, TIAM1, TIMELESS, TIMM29, TIMP1, TIMP2, TIMP3, TIMP4, TINCR, TIPARP, TK1, TLE1, TLNRD1, TLR2, TLR4, TLR9, TMEFF2, TMEM121B, TMEM131L, TMEM237, TMEM238L, TMEM250, TMEM267, TMEM268, TMEM270, TMEM273, TMEM35A, TMEM54, TMEM8B, TMEM94, TMPRSS11A, TMPRSS11D, TMPRSS2, TMPRSS3, TMT1B, TNF, TNFRSF10A, TNFRSF10B, TNFRSF11A, TNFRSF11B, TNFRSF19, TNFRSF1A, TNFRSF8, TNFRSF9, TNFSF10, TNFSF11, TNNI3, TOLLIP, TOP1, TOP2A, TOX2, TOX3, TP53, TP53BP1, TP63, TP73, TPCN1, TPD52L2, TPM3, TPO, TRARG1, TRAT1, TRIM14, TRIM24, TRIM25, TRIM28, TRIM33, TRIM68, TRIR, TRPM8, TRPS1, TRPV1, TRPV6, TSC1, TSC2, TSC22D1, TSG101, TSHB, TSHR, TSKS, TSPOAP1, TSPY1, TTC4, TTI2, TTLL13, TTR, TUBA4B, TUBB, TUBB3, TUG1, TULP1, TUNAR, TUSC2, TUT4, TUT7, TWIST1, TXNRD2, TYK2, TYMP, TYMS, TYR, UBE2D1, UBE3A, UCHL1, UFD1, UGT1A1, UGT1A6, UGT2B15, UGT2B17, UHMK1, UHRF1, UMPS, UPK2, UPK3A, UQCC3, URI1, USP9X, UVRAG, VDR, VEGFA, VEGFC, VEGFD, VIM, VIP, VIRMA, VPS26C, VPS35L, VWF, VXN, WARS1, WASHC4, WDCP, WFDC2, WHRN, WNT1, WNT10B, WNT2, WNT3A, WNT5A, WRN, WT1, WWOX, XBP1, XIAP, XPA, XRCC1, XRCC2, XRCC3, XRCC5, YAP1, YARS1, YBX1, YJU2, ZAP70, ZEB1, ZEB2, ZFHX3, ZFP42, ZIC3, ZMAT1, ZMYM2, ZNF268, ZNF461, ZNF654, ZNF703, ZNF724, ZNF793, ZNF84, ZSWIM9, ZUP1

Column: 40169_2019_243_MOESM1_ESM.xlsx-Cancer-Ensembl_Id
Caption: Reset Password, Main, Menu, Genomics, Clinical Genomics, Genes, and Genes and Disease interfaces. Example **1**  Additional file 1. Additional data reported in Figs. 3, 4, 5, 6
Genes (1778): ABCB1, ABCB5, ABCC1, ABCC11, ABCC2, ABCG2, ABHD17C, ABL1, ABRAXAS1, ABRAXAS2, ACP3, ACP4, ACSBG1, ACTC1, ACTR3B, ACVR1B, ADA, ADA2, ADAM12, ADAM17, ADGRE5, ADH1C, ADM5, ADRA1A, AFDN, AFG1L, AFP, AGO2, AHCY, AHNAK2, AHR, AIP, AJM1, AK5, AKAP13, AKIP1, AKR1C3, AKR7L, AKT1, AKT2, AKT3, ALB, ALDH1A1, ALDH2, ALK, ALKAL1, ALKAL2, ALKBH3, ALOX12, ALOX15B, ALOX5, ALPP, ALX3, AMACR, AMPH, ANKRD11, ANKRD30A, ANO1, ANO6, ANO7, ANPEP, ANXA1, ANXA2, ANXA5, AOC1, APAF1, APBB3, APC, APELA, APOD, APOE, APP, AR, AREG, ARFGEF3, ARHGAP45, ARHGEF6, ARID1A, ARID4B, ARL2BP, ARMH1, ARMH3, ARMH4, ASCL1, ASMT, ASPSCR1, ASS1, ASXL1, ATF1, ATF3, ATF5, ATM, ATOH1, ATOSA, ATP2C1, ATP5F1A, ATP5F1B, ATP5F1C, ATP5F1D, ATP5F1E, ATP5MC1, ATP5MC2, ATP5MC3, ATP5ME, ATP5MF, ATP5MG, ATP5MJ, ATP5MK, ATP5PB, ATP5PD, ATP5PF, ATP5PO, ATR, ATRX, AURKA, AURKAIP1, AVP, AVPR2, AXIN1, AXIN2, AXL, AZU1, B2M, B3GAT1, B4GALT5, BABAM2, BACE1, BAD, BAG1, BAG3, BAK1, BAP1, BARD1, BARX1, BAX, BCAR1, BCAR3, BCAS1, BCAS3, BCHE, BCL10, BCL2, BCL2L1, BCL6, BCR, BECN1, BEX2, BGLAP, BICDL1, BICDL2, BICRA, BICRAL, BIRC2, BIRC3, BIRC5, BIRC6, BIRC7, BLACAT1, BLCAP, BLMH, BLTP1, BLTP2, BMI1, BMP1, BMP6, BMPR1A, BNIP3, BPIFA1, BPIFB1, BPTF, BRAF, BRCA1, BRCA2, BRD7, BRINP1, BRIP1, BRMS1, BRMS1L, BRS3, BSG, BUB1, BUB1B, C14orf132, C1QTNF8, C2, CA9, CABCOCO1, CACNA1G, CADM1, CAGE1, CALB2, CALCA, CALCB, CALD1, CALHM5, CALHM6, CALR, CAMKMT, CAMTA1, CARMIL3, CARS2, CARTPT, CASP10, CASP3, CASP7, CASP8, CASP9, CASR, CAV1, CAVIN1, CAVIN3, CAVIN4, CBL, CBLL2, CCAR2, CCDC198, CCDC32, CCDC6, CCDC7, CCDC9B, CCK, CCKAR, CCKBR, CCL15, CCL2, CCL7, CCL8, CCN1, CCN2, CCNA2, CCNB1, CCNB2, CCND1, CCND2, CCND3, CCNE1, CCNG1, CCNH, CCNQ, CD163, CD164, CD177, CD19, CD2, CD207, CD22, CD274, CD33, CD34, CD38, CD40LG, CD44, CD5, CD52, CD6, CD68, CD7, CD79A, CD82, CD86, CD99, CDA, CDC25A, CDC25B, CDC25C, CDC27, CDC42, CDH1, CDH13, CDH17, CDH2, CDH3, CDHR2, CDK1, CDK2, CDK2AP1, CDK4, CDK6, CDK7, CDKN1A, CDKN1B, CDKN1C, CDKN2A, CDKN2B, CDKN3, CDSN, CDX1, CDX2, CEACAM1, CEACAM3, CEACAM5, CEACAM6, CEACAM7, CEMIP2, CENPH, CENPX, CEP128, CEP43, CEP70, CEP83, CEP85L, CFAP298, CFAP299, CFAP300, CFAP45, CFLAR, CGA, CGB3, CGB5, CHEK1, CHEK2, CHGA, CHKA, CHRNA3, CHRNA5, CHUK, CIAO2A, CIAO2B, CIAO3, CIBAR1, CIMIP1, CIP2A, CISH, CKB, CLBA1, CLCA2, CLDN24, CLDN3, CLDN4, CLDN7, CLDND1, CLEC2A, CLEC3B, CLPTM1L, CLSTN2, CLTRN, CLU, CNDP2, CNEP1R1, CNN1, CNOT9, CNP, CNTN4, CNTNAP2, COA3, COA4, COL14A1, COL18A1, COL1A1, COL21A1, COL9A2, COLGALT1, COP1, COPS9, COQ8B, COTL1, CPEB3, CPLANE1, CPNE3, CPPED1, CPT1B, CR1, CR2, CRABP1, CRACR2A, CRACR2B, CREB1, CREB3L2, CREB3L4, CREBBP, CRIPTO, CRISP3, CRP, CRTC1, CRYBA4, CRYBG1, CSE1L, CSF1, CSF1R, CSF2, CSF3, CSF3R, CSGALNACT1, CSH1, CSH2, CSK, CSKMT, CSMD1, CSN2, CSNK2B, CSRP2, CSTF3, CT83, CTAG1B, CTBP2, CTCF, CTLA4, CTNNA1, CTNNA2, CTNNB1, CTNND1, CTSB, CTSD, CTSL, CTSS, CTTN, CXCL11, CXCL12, CXCL8, CXCR2, CXCR4, CYB5R3, CYBC1, CYCS, CYP17A1, CYP19A1, CYP1A1, CYP1B1, CYP24A1, CYP26A1, CYP2A6, CYP2E1, CYP4B1, CYP4F22, CYP51A1, CYREN, DAB2, DAB2IP, DAND5, DAPK1, DCC, DCK, DCTN5, DCXR, DDIT3, DDR1, DDR2, DDX53, DEFB130A, DEFB131A, DELE1, DEPDC1, DEPP1, DES, DEUP1, DGKH, DGLUCY, DHDH, DHFR, DHFR2, DICER1, DIO2, DIO3, DLC1, DLEC1, DLGAP2, DMAC2, DMBT1, DMRT1, DMTF1, DMTN, DNAAF4, DNAJB7, DNMT1, DNMT3A, DNMT3B, DNMT3L, DNTT, DOT1L, DPH1, DPP4, DPYD, DPYSL5, DSC2, DSC3, DUOX1, DUSP22, DUSP26, DYNLT4, E2F1, E2F2, E2F3, E2F4, E2F5, EBAG9, ECM1, ECPAS, ECRG4, ECT2, EDA2R, EDNRA, EDNRB, EEF1A1, EEF1A2, EEF1AKMT2, EFEMP1, EFNA3, EGF, EGFR, EGR1, EHBP1, EIF1AX, EIF3H, EIF4A3, EIF4E, ELAC2, ELAPOR1, ELAVL3, ELAVL4, ELP1, EMB, EMC6, EML4, EMSY, ENG, ENO1, ENO2, ENPP7, ENTR1, EP300, EPB41L3, EPB41L4A, EPCAM, EPHA2, EPHB2, EPO, EPOR, EPX, ERBB2, ERBB3, ERBB4, ERBIN, ERCC1, ERCC2, ERCC6, EREG, ERF, ERFE, ERG, ERG28, ESR1, ESR2, ESRRA, ESS2, ETFA, ETFBKMT, ETFRF1, ETS1, ETV1, ETV4, ETV5, ETV6, EWSR1, EXO1, EXT1, EZH2, F2, F8, FAAP24, FADD, FAM114A1, FAM168A, FAM186B, FAM222B, FAM240C, FAM241A, FAM241B, FANCD2, FAS, FASLG, FASN, FAT2, FBH1, FBLN1, FBXW7, FDX2, FGF1, FGF10, FGF19, FGF2, FGF3, FGF4, FGF7, FGF8, FGFR1, FGFR2, FGFR3, FGFR4, FH, FHIT, FICD, FILIP1L, FKBP1C, FLCN, FLI1, FLT1, FLT3, FLT3LG, FLT4, FMC1, FN1, FNDC11, FNDC8, FOLH1, FOLR1, FOS, FOSL1, FOXA1, FOXC1, FOXE1, FOXK1, FOXM1, FOXO1, FOXO4, FOXP2, FOXP3, FPGS, FSCN1, FSHR, FUS, FUT3, FUT4, FYB2, FZD10, G6PC1, GADD45A, GADD45G, GALNT12, GALNT17, GAN, GAPDH, GAST, GATA1, GATA2, GATA3, GATD1, GATD3, GATM, GCG, GDF15, GDNF, GDPGP1, GFAP, GFPT1, GGPS1, GGT1, GJA1, GKN1, GKN2, GLE1, GLI1, GLI2, GLI3, GLIPR1, GNA11, GNAQ, GNAS, GNB1L, GNRH1, GNRH2, GNRHR, GOLGA5, GON7, GP5, GP6, GPC3, GPER1, GPHN, GPN1, GPR65, GPR68, GPSM2, GPX1, GPX2, GPX3, GRAMD2A, GRAMD2B, GRB2, GRB7, GREB1, GREM1, GRIN2A, GRK2, GRK3, GRN, GRP, GRPR, GSDME, GSK3B, GSN, GSTM1, GSTM3, GSTP1, GTF2I, GUCA2B, GUCY1A1, GUCY1B1, GUCY2C, H1-0, H1-3, H2BC21, H3-3A, H3-3B, HABP2, HASPIN, HBA1, HBEGF, HCAR1, HCAR3, HDAC1, HDAC4, HDAC9, HDGF, HDGFL2, HDHD5, HEATR3, HEATR6, HELZ, HERC2, HFE, HGF, HIF1A, HIKESHI, HIP1, HLA-A, HLA-DQB1, HLA-DRB1, HLA-G, HLTF, HLX, HMGA2, HMMR, HNF1B, HNF4A, HNRNPA2B1, HNRNPH3, HNRNPU, HOXA10, HOXA11, HOXA13, HOXA9, HOXB13, HPD, HPF1, HPGD, HPN, HPR, HRAS, HSD17B1, HSF4, HSP90AA1, HSP90AB1, HSP90B1, HSPA5, HSPB1, HSPB8, HTATIP2, HYAL1, HYKK, IAPP, IARS1, IBSP, ICAM1, ID1, IDH1, IDH2, IER3IP1, IFI27, IFITM1, IFNA1, IFNA2, IFNG, IFT43, IGF1, IGF1R, IGF2, IGF2BP2, IGF2R, IGFBP1, IGFBP2, IGFBP3, IGFBP5, IGFBP7, IKBKB, IKZF1, IL11, IL13RA2, IL1A, IL1B, IL1RN, IL2, IL24, IL2RA, IL3, IL32, IL3RA, IL4R, IL6, IL6R, IL7, ILK, ING1, INHA, INS, INSL3, INSM1, INTS7, IQCN, IRF1, IRF8, IRS1, ISL1, ISM1, ITGA6, ITGB1, ITGB3, ITGB3BP, ITPR3, JAK1, JAK2, JAK3, JAML, JCAD, JDP2, JHY, JPT1, JPT2, JUN, JUP, KAT14, KAT5, KAZALD1, KCNA3, KCNJ13, KCTD11, KDM5B, KDR, KHDC3L, KHDC4, KIDINS220, KIF15, KIF20B, KIR3DL1, KIT, KITLG, KLF10, KLF4, KLF5, KLF6, KLHDC1, KLK10, KLK15, KLK2, KLK3, KLK4, KLK5, KLK6, KLK8, KLLN, KMT2A, KNL1, KNOP1, KRAS, KRT10, KRT13, KRT14, KRT15, KRT18, KRT19, KRT20, KRT4, KRT5, KRT7, KRT8, KRT83, KRTAP22-2, KRTAP27-1, KYAT1, KYAT3, L3MBTL1, LARGE1, LARGE2, LASP1, LDHA, LDHB, LEF1, LETMD1, LGALS1, LGALS3, LGALS3BP, LGALS4, LGALS7B, LGR5, LHFPL6, LIN28A, LIN28B, LIPT2, LMNTD1, LMOD1, LNPK, LOC102724334, LOC112694756, LOC128125816, LPAR3, LRIG2, LRMDA, LRP6, LRRC74B, LTA, LTK, LTO1, LYVE1, LYZ, LZTS1, MACO1, MAD1L1, MAGEA1, MAGEA3, MAGEA4, MAGED1, MAGED2, MAIP1, MAJIN, MAK, MAL, MALL, MAML2, MANEAL, MAP2, MAP2K1, MAP2K7, MAP3K6, MAP3K8, MAPK1, MAPK10, MAPK12, MAPK14, MAPK3, MAPK8, MAPK8IP1, MAPK8IP2, MAPK9, MARF1, MAU2, MB, MBNL3, MC1R, MCAM, MCC, MCEMP1, MCIDAS, MCL1, MCM2, MCUB, MDM2, MECOM, MED27, MEF2A, MEF2C, MEN1, MESD, MET, METTL26, METTL27, MFRP, MGMT, MIGA2, MINDY1, MINDY2, MINDY4, MINPP1, MITF, MKI67, MLANA, MLF1, MLH1, MLH3, MLLT10, MME, MMP1, MMP11, MMP13, MMP14, MMP17, MMP2, MMP26, MMP7, MMP8, MMP9, MNX1, MPL, MPO, MRC2, MRE11, MRFAP1L2, MRM2, MRM3, MRNIP, MRPL12, MRPL58, MRPS30, MSANTD7, MSH2, MSH3, MSH6, MSI1, MSLN, MSMB, MSMO1, MSMP, MSR1, MST1R, MSX1, MTA1, MTAP, MTERF2, MTHFR, MTOR, MTR, MTREX, MUC1, MUC12, MUC13, MUC15, MUC16, MUC17, MUC19, MUC2, MUC20, MUC21, MUC3A, MUC4, MUC5AC, MUC5B, MUC6, MUC7, MUCL1, MUCL3, MUTYH, MVP, MXI1, MXRA5, MYC, MYCL, MYCN, MYDGF, MYEF2, MYF5, MYF6, MYLK2, MYMK, MYO18B, MYOD1, MYOG, MYOM2, MYORG, NAA80, NACA, NANOG, NANS, NAPSA, NAT1, NAT2, NAT9, NBN, NCAM1, NCAPH, NCOA1, NCOA3, NCOA4, NCOA6, NDC80, NDUFA12, NDUFA2, NDUFAF8, NDUFB11, NDUFS3, NEK8, NEMP1, NES, NET1, NF1, NF2, NFE2L2, NFIB, NFKB1, NFKBIA, NGB, NGF, NHERF1, NIPSNAP2, NKAPD1, NKX2-1, NKX2-8, NKX3-1, NLRP7, NMB, NMBR, NME1, NODAL, NOLC1, NOMO1, NOMO3, NOP53, NOS2, NOTCH1, NOTCH4, NPM1, NQO1, NQO2, NR3C1, NRAS, NRG1, NRP1, NRXN2, NSG2, NT5C1B, NTHL1, NTN1, NTRK1, NTRK3, NTS, NUMA1, NUMBL, NUP62, NUP98, NUTM1, OCIAD1, ODAPH, ODC1, ODR4, OGA, OGFOD3, OGG1, OLFM4, OLIG1, OLIG2, OPCML, OR51E2, OSCP1, OSMR, OTULINL, OTX2, P2RX7, PAEP, PAGE4, PAK1, PAK5, PALB2, PALLD, PAM, PARP1, PARPBP, PAWR, PAX3, PAX5, PAX7, PAX8, PAXX, PBK, PBOV1, PCCA, PCLO, PCM1, PCNA, PCSK9, PDCD1, PDCD4, PDE4DIP, PDE8B, PDGFB, PDGFD, PDGFRA, PDGFRB, PDGFRL, PDIA3, PDLIM7, PDPN, PDYN, PDZD2, PEAK3, PEG10, PELP1, PENK, PF4, PGF, PGGHG, PGR, PGRMC1, PHB1, PHETA1, PHETA2, PHF13, PHLPP1, PHLPP2, PIAS1, PICALM, PIK3CA, PIK3CB, PIK3CG, PIK3R1, PIK3R2, PIK3R5, PIM1, PIMREG, PINX1, PIP, PIP4K2B, PKP3, PLA2G2A, PLAU, PLAUR, PLCE1, PLK1, PLPBP, PLXDC2, PMEL, PMS1, PMS2, PNLIP, PNMA8A, PNMA8B, PNMT, PNP, POLB, POLD1, POLE, POLH, POLK, POLR2E, POMC, POR, POU2AF3, POU3F3, POU4F1, POU4F2, POU5F1, POU5F1B, PPARD, PPARG, PPBP, PPDPFL, PPL, PPM1D, PPP1R12A, PPP1R2C, PPP2R1A, PPP2R1B, PPP3CA, PPP4R3A, PPP4R3B, PRAC1, PRAME, PRB2, PRB4, PRDM14, PRDM2, PRKACA, PRKAR1A, PRKCA, PRKCI, PRKN, PRL, PRLR, PROM1, PROS1, PRSS1, PRSS21, PRUNE2, PSAT1, PSCA, PSG2, PSMA1, PSMB11, PSPC1, PSPH, PTBP2, PTCH1, PTCRA, PTEN, PTF1A, PTGER2, PTGER4, PTGS1, PTGS2, PTH, PTH1R, PTHLH, PTK2, PTK6, PTN, PTPA, PTPN11, PTPN12, PTPRA, PTPRC, PTPRJ, PTPRN, PTPRS, PTTG1, PXN, PYCR3, RAB31, RAB5IF, RAD50, RAD51, RAD51C, RAD51D, RAD54B, RAD54L, RAF1, RALA, RALB, RALBP1, RAMAC, RARA, RARB, RARS1, RASSF1, RB1, RB1CC1, RBBP4, RBBP6, RBBP7, RBBP8, RBFOX3, RBL1, RBL2, RBM38, RBM5, RBP2, RCC1L, RCVRN, REC114, RECK, RELA, RELCH, REPS2, RET, RETN, RETREG1, RETREG2, RETREG3, REX1BD, REXO5, RGCC, RHBDF2, RHCE, RHD, RHEX, RHNO1, RHO, RHOA, RHOBTB2, RHOC, RIOX2, RIPOR1, RIPOR3, RLN2, RMC1, RMP64, RNASEL, RNASET2, RNF14, RNF43, RNF6, RNGTT, ROBO1, RORC, ROS1, RPL26, RPS20, RPS6KB1, RRAS2, RRM1, RRP1B, RRP8, RSF1, RTL10, RTL3, RTL4, RTL5, RTL6, RTL9, RTRAF, RUNX1, RUNX1T1, RUNX3, RXFP1, RXFP2, RXYLT1, S100A2, S100A4, S100A6, S100A7, S100A8, SAA1, SAG, SALL4, SAMTOR, SAR1B, SAXO2, SAXO5, SCG2, SCGB1A1, SCGB2A1, SCGB2A2, SCN10A, SCO2, SCT, SCUBE3, SDC1, SDC4, SDHAF2, SDHB, SDHC, SDHD, SELE, SELENOH, SELENOP, SELENOT, SELENOV, SELENOW, SELP, SEMA4A, SERPINA3, SERPINB2, SERPINB3, SERPINB4, SERPINB5, SERPINB6, SERPINE1, SETBP1, SETD6, SFN, SFRP2, SFTPB, SFTPC, SGK1, SGK3, SH3BGRL3, SH3GL2, SHBG, SHC1, SHC4, SHH, SHISAL1, SHISAL2A, SHISAL2B, SHLD1, SHLD2, SHOX2, SIL1, SINHCAF, SKP2, SLC10A2, SLC12A2, SLC14A2, SLC25A19, SLC26A4, SLC29A1, SLC2A1, SLC2A5, SLC35A2, SLC35H1, SLC39A1, SLC43A1, SLC45A3, SLC49A3, SLC52A3, SLC5A5, SLC67A1, SLC7A5, SLIRP, SLITRK4, SMAD2, SMAD3, SMAD4, SMAD7, SMARCB1, SMIM29, SMKR1, SMUG1, SNAI1, SNAI2, SNCA, SNCG, SNORC, SOCS1, SOFU1, SOX2, SOX4, SOX5, SP1, SPAAR, SPACA9, SPART, SPDEF, SPEM2, SPI1, SPIB, SPIN1, SPINDOC, SPINK1, SPINK7, SPINT1, SPOP, SPOUT1, SPP1, SPRR3, SQOR, SRA1, SRARP, SRC, SRD5A1, SRD5A2, SRGAP1, SS18, SS18L1, SST, SSTR2, SSTR5, SSX1, SSX2B, SSX3, SSX4, SSX4B, ST14, ST18, ST7, STAT1, STAT3, STAT5A, STAT5B, STEAP2, STIM1, STK11, STK4, STMN1, STN1, STPG3, STPG4, STS, STUM, SUFU, SULT1A1, SULT1E1, SUMO1, SUSD2, SYK, SYNE1, SYP, SYT7, TAAR1, TACC1, TAGLN, TAPBP, TATDN1, TBC1D25, TBX22, TBXT, TCF4, TCF7, TCF7L2, TCHH, TCIM, TCOF1, TECR, TEDC1, TEDC2, TEK, TENM1, TENM3, TENM4, TENT2, TENT4B, TENT5A, TENT5B, TENT5D, TERB1, TERB2, TERT, TESMIN, TET2, TEX14, TEX47, TFAP2B, TFAP2C, TFAP2D, TFDP1, TFE3, TFF1, TFF3, TFRC, TG, TGFA, TGFB1, TGFB1I1, TGFB2, TGFBR1, TGFBR2, THBD, THBS1, THBS4, THPO, THRA, THRB, TIA1, TIAM1, TIMELESS, TIMM29, TIMP1, TIMP2, TIMP3, TIMP4, TINCR, TIPARP, TK1, TLE1, TLNRD1, TLR2, TLR4, TLR9, TMA7B, TMEFF2, TMEM121B, TMEM131L, TMEM237, TMEM250, TMEM267, TMEM268, TMEM270, TMEM273, TMEM35A, TMEM54, TMEM8B, TMEM94, TMPRSS11A, TMPRSS11D, TMPRSS2, TMPRSS3, TMT1B, TNF, TNFRSF10A, TNFRSF10B, TNFRSF11A, TNFRSF11B, TNFRSF19, TNFRSF1A, TNFRSF8, TNFRSF9, TNFSF10, TNFSF11, TNNI3, TOLLIP, TOMT, TOP1, TOP2A, TOX2, TOX3, TP53, TP53BP1, TP63, TP73, TPCN1, TPD52L2, TPM3, TPO, TRARG1, TRAT1, TRIM14, TRIM24, TRIM25, TRIM28, TRIM33, TRIM68, TRIR, TRPM8, TRPS1, TRPV1, TRPV6, TSC1, TSC2, TSC22D1, TSG101, TSHB, TSHR, TSKS, TSPOAP1, TSPY1, TTC4, TTI2, TTLL13, TTR, TUBA4B, TUBB, TUBB3, TUG1, TULP1, TUNAR, TUSC2, TUT4, TUT7, TWIST1, TXNRD2, TYK2, TYMP, TYMS, TYR, UBE2D1, UBE3A, UCHL1, UFD1, UGT1A1, UGT1A6, UGT2B15, UGT2B17, UHMK1, UHRF1, UMPS, UPK2, UPK3A, UQCC3, URI1, USP9X, UVRAG, VDR, VEGFA, VEGFC, VEGFD, VIM, VIP, VIRMA, VPS26C, VPS35L, VWF, VXN, WARS1, WASHC4, WDCP, WFDC2, WHRN, WNT1, WNT10B, WNT2, WNT3A, WNT5A, WRN, WT1, WWOX, XBP1, XIAP, XPA, XRCC1, XRCC2, XRCC3, XRCC5, YAP1, YARS1, YBX1, YJU2, ZAP70, ZEB1, ZEB2, ZFHX3, ZFP42, ZIC3, ZMAT1, ZMYM2, ZNF268, ZNF461, ZNF654, ZNF703, ZNF724, ZNF793, ZNF84, ZSWIM9, ZUP1

Column: 40169_2019_243_MOESM1_ESM.xlsx-Thalassemia-Gene
Caption: Reset Password, Main, Menu, Genomics, Clinical Genomics, Genes, and Genes and Disease interfaces. Example **1**  Additional file 1. Additional data reported in Figs. 3, 4, 5, 6
Genes (57): AHSP, ARHGAP26, ATRX, BAIAP3, BCL11A, BCS1L, DAXX, DNMT3L, EPO, G6PD, GATA1, H1-2, H2AC4, H2BC13, H2BC21, H4C11, HAMP, HBA1, HBA2, HBB, HBD, HBE1, HBG1, HBG2, HBS1L, HBZ, HELLS, HFE, HMGA1, HP, KLF1, MAGT1, MRE11, NBN, NSD1, PDIA2, PRKDC, RAD1, RAD50, RAD9A, RHD, RPA1, SMARCA1, SMARCA2, SMARCA4, SOX8, SPTB, SSRP1, SUPT16H, TF, TFR2, TFRC, TP53, UGT1A1, VCAM1, XRCC5, XRCC6

Column: 40169_2019_243_MOESM1_ESM.xlsx-Thalassemia-Ensembl_Id
Caption: Reset Password, Main, Menu, Genomics, Clinical Genomics, Genes, and Genes and Disease interfaces. Example **1**  Additional file 1. Additional data reported in Figs. 3, 4, 5, 6
Genes (56): AHSP, ARHGAP26, ATRX, BAIAP3, BCL11A, BCS1L, DAXX, DNMT3L, EPO, G6PD, GATA1, H1-2, H2AC4, H2BC13, H2BC21, H4C11, HAMP, HBA1, HBA2, HBB, HBD, HBE1, HBG1, HBG2, HBS1L, HBZ, HELLS, HFE, HMGA1, HP, KLF1, MAGT1, NBN, NSD1, PDIA2, PRKDC, RAD1, RAD50, RAD9A, RHD, RPA1, SMARCA1, SMARCA2, SMARCA4, SOX8, SPTB, SSRP1, SUPT16H, TF, TFR2, TFRC, TP53, UGT1A1, VCAM1, XRCC5, XRCC6
